Gene lists read by software from the paper's tables and supplementary files (Rummagene). Names were converted to human gene symbols, whatever the organism studied; row order is not kept.

Genes (5): C3, C4A, C5, C6, C7
Column: pharmaceuticals-17-00088.nxml-Table_1-Compound

Paper: PMC10818821
